Paper: PMC10804878
Source: Rummagene, which extracts columns of genes from supplementary tables. Genes are given as human symbols even where the study used another organism, and not in the table's order.

Column: 12920_2024_Article_1807.nxml-Table_1-Gene
Genes (17): ATXN2, ATXN7, FMR1, NOP56, HTT, DMPK, LRP12, C9orf72, ATXN1, NIPA1, NOTCH2NLC, AR, CACNA1A, STMN2, FXN, CNBP, TBP
